Source: Rummagene, which extracts columns of genes from supplementary tables. Genes are given as human symbols even where the study used another organism, and not in the table's order.

Genes (9): C12orf57 C2 C3 C4A C5 C6 C7 C9 SUPT20H
Column: 12864_2025_11315_MOESM4_ESM.docx-0-Host_code; 12864_2025_11315_MOESM5_ESM.xlsx-Sheet_1-Table_S5_Results_of_BLASTN_and_TBLASTN_for_18S_rRNA_and_COXI_sequences

Paper: PMC11846380
